Source: Rummagene, which extracts columns of genes from supplementary tables. Genes are given as human symbols even where the study used another organism, and not in the table's order.

Genes (12): ADH1B CCL27 CDH3 CRY2 ID4 LRP4 MMP1 MMP3 NETO2 NPY1R S100A9 TNFRSF12A
Column: Table3.xlsx-Sheet1-Gene

Genes (5): ADH1B CCL27 ID4 LRP4 S100A9
Column: Table7.xlsx-Sheet1-Gene

Paper: PMC12034687
